Paper: PMC4259860
Source: Rummagene, which extracts columns of genes from supplementary tables. Genes are given as human symbols even where the study used another organism, and not in the table's order.

Column: v1.xml-Table_1-Gene_IDa
Genes (39): ABHD14B ALDOA ANXA2 ANXA4 APRT ARHGAP1 DDX1 DLD DLST DPYSL2 EIF3H ENO1 ERP29 FTL G6PD GAPDH GNPDA1 GSN H6PD HSPA5 LMNA MSN MTHFD1 NARS1 PARK7 PDIA4 PEBP1 PGLS SEC24D SEPTIN11 SND1 SNX6 SSBP1 SYNCRIP TUBA1B VCL VIM WDR1 XRCC6
